Paper: PMC6103512
Source: Rummagene, which extracts columns of genes from supplementary tables. Genes are given as human symbols even where the study used another organism, and not in the table's order.

Column: pone.0202496.s001.xlsx-CTRs-Controls
Caption: available without restriction. All relevant data can be found in the Supporting Information file, **S1 File**  Anonymized database used in this study.Detailed information on data used to obtain the results presented in this article.(XLSX)  Click here for additional data file
Genes (8): C12orf57, C2, C3, C4A, C5, C6, C7, C9
